Paper: PMC10597444 (part 2 of 4)
Gene lists read by software from the paper's tables and supplementary files (Rummagene). Names were converted to human gene symbols, whatever the organism studied; row order is not kept.

Column: atv-43-2143-s003.xlsx-atlas_marker-Unnamed_0
Genes (2241): AAK1, ABCB1, ABCF1, ABHD17A, ABI1, ABI3, ABLIM1, ABRACL, ACAA2, ACADVL, ACAP1, ACAT2, ACOT7, ACP1, ACTB, ACTG1, ACTL6A, ACTN4, ACTR2, ACTR3, ACYP1, ADA, ADAM10, ADAM8, ADD1, ADD3, ADGRE5, ADGRG1, ADH1B, ADH5, ADIRF, ADISSP, ADRB2, ADRM1, ADSS2, AGO2, AGTRAP, AHNAK, AHSA1, AIF1, AIP, AKAP13, AKAP9, AKNA, AKR1A1, AKR1C3, AKR7A2, AKT1, ALG13, ALG5, ALKBH7, ALOX5AP, ALYREF, AMD1, ANAPC11, ANAPC15, ANAPC5, ANKRD12, ANKRD28, ANKRD37, ANP32A, ANP32B, ANP32E, ANTKMT, ANXA1, ANXA2, ANXA5, ANXA6, AOAH, AP1M1, AP2M1, AP2S1, AP3M2, APH1A, APIP, APLP2, APMAP, APOBEC3C, APOBEC3G, APOBEC3H, APOD, APOE, APOL6, AQP3, ARCN1, AREG, ARF1, ARF4, ARF5, ARF6, ARGLU1, ARHGAP11A, ARHGAP15, ARHGAP26, ARHGAP30, ARHGAP9, ARHGDIA, ARHGDIB, ARHGEF1, ARHGEF3, ARID5B, ARIH1, ARL2, ARL4A, ARL4C, ARL5B, ARL6IP1, ARL6IP4, ARL6IP5, ARL6IP6, ARLN, ARPC1B, ARPC2, ARPC3, ARPC4, ARPC5, ARPC5L, ARPP19, ARRB2, ASCL2, ASF1B, ASH1L, ASPM, ATAD2, ATAD5, ATF3, ATG101, ATG3, ATL3, ATM, ATOX1, ATP1B3, ATP2B4, ATP5F1A, ATP5F1B, ATP5F1C, ATP5F1D, ATP5IF1, ATP5MC1, ATP5MC2, ATP5MC3, ATP5ME, ATP5MF, ATP5MG, ATP5MJ, ATP5MK, ATP5PB, ATP5PD, ATP5PF, ATP5PO, ATP6V0B, ATP6V0D1, ATP6V0E1, ATP6V1F, ATXN10, AURKAIP1, AURKB, AUTS2, B2M, B3GNT7, B4GALT1, BABAM1, BAD, BANF1, BARD1, BAX, BAZ1B, BBLN, BCAP29, BCAS2, BCL11B, BCL2L12, BCL7B, BCL7C, BHLHE40, BID, BIN1, BIN2, BIRC2, BIRC3, BIRC5, BLOC1S1, BLOC1S6, BLVRB, BOLA3, BPGM, BRAF, BRCA1, BRCA2, BRD2, BRD7, BRI3, BRI3BP, BRK1, BSG, BST2, BTBD6, BTF3, BTG1, BTG2, BTLA, BTN3A1, BTN3A2, BUB3, BUD31, BZW1, BZW2, C12orf57, C12orf75, C1D, C1QBP, C1R, C1S, C1orf122, C1orf162, C1orf21, C1orf56, C21orf58, C3, C7, C9orf78, CACYBP, CALM1, CALM2, CALM3, CALR, CALR3, CALU, CAMK4, CANX, CAP1, CAPG, CAPN2, CAPNS1, CAPZA1, CAPZB, CARD16, CARHSP1, CASP1, CASP12, CASP3, CASP4, CAST, CBFB, CBLB, CBX1, CBX3, CBX5, CCDC107, CCDC124, CCDC167, CCDC28B, CCDC34, CCDC69, CCDC80, CCDC85B, CCDC88C, CCL3, CCL3L1, CCL4, CCL4L2, CCL5, CCND2, CCND3, CCNH, CCNI, CCPG1, CCR7, CCT2, CCT3, CCT4, CCT5, CCT6A, CCT7, CCT8, CD160, CD164, CD2, CD226, CD247, CD27, CD28, CD2BP2, CD300A, CD320, CD38, CD3D, CD3E, CD3G, CD4, CD40LG, CD44, CD46, CD47, CD48, CD52, CD53, CD55, CD6, CD63, CD69, CD7, CD72, CD74, CD81, CD84, CD8A, CD8B, CD8B2, CD96, CD99, CDC14A, CDC20, CDC25B, CDC34, CDC42, CDC42EP3, CDC42SE1, CDC45, CDCA3, CDCA4, CDCA5, CDCA7, CDCA8, CDK1, CDK13, CDK2AP2, CDK4, CDK5RAP2, CDK6, CDKN1B, CDKN2A, CDKN2C, CDKN2D, CDKN3, CDT1, CDV3, CEBPB, CEBPD, CELF2, CEMIP2, CENPA, CENPE, CENPF, CENPH, CENPK, CENPM, CENPN, CENPU, CENPW, CENPX, CEP55, CEP57, CEP78, CERS2, CFD, CFL1, CFLAR, CHAF1A, CHCHD1, CHCHD2, CHCHD3, CHCHD5, CHD1, CHD2, CHD4, CHEK1, CHMP1B, CHMP2A, CHMP4A, CHORDC1, CHRAC1, CHST12, CIAO2A, CIAO2B, CIB1, CIRBP, CISD1, CISD2, CISD3, CITED2, CKAP2, CKAP2L, CKAP5, CKLF, CKS1B, CKS2, CLDND1, CLEC2B, CLEC2D, CLIC1, CLIC3, CLK1, CLSPN, CLTA, CLTB, CLTC, CLU, CMC1, CMC2, CMSS1, CMTM6, CNBP, CNOT6L, CNOT9, CNPY2, CNPY3, COA4, COL1A2, COL3A1, COL6A1, COL6A2, COMMD1, COMMD4, COMMD6, COMMD7, COMMD8, COMT, COMTD1, COPB2, COPE, COPRS, COPS3, COPS9, COPZ1, CORO1A, CORO1B, COTL1, COX17, COX20, COX4I1, COX5A, COX5B, COX6A1, COX6B1, COX6C, COX7A2, COX7B, COX7C, COX8A, COXFA4, CPNE1, CPNE3, CR2, CRBN, CRELD2, CREM, CRIP1, CRTAM, CRYBG1, CSK, CSNK2B, CSRNP1, CST3, CST7, CTBP1, CTBP2, CTNNAL1, CTNNB1, CTNNBIP1, CTSC, CTSD, CTSS, CTSW, CTSZ, CWC15, CX3CR1, CXCR4, CXCR6, CYB561D2, CYB5A, CYB5B, CYBA, CYC1, CYCS, CYFIP2, CYLD, CYRIB, CYTH1, DAZAP1, DBF4, DBI, DBNL, DCAF7, DCK, DCN, DCP2, DCPS, DCTN2, DCTN3, DCTN6, DCTPP1, DCUN1D5, DCXR, DDB2, DDIT3, DDIT4, DDT, DDX17, DDX39A, DDX3X, DDX3Y, DDX5, DDX50, DDX51, DDX6, DECR1, DEDD2, DEK, DENND2D, DERA, DERL1, DESI2, DGCR6L, DGKA, DGKZ, DGUOK, DHFR, DHRS3, DHRS7, DIAPH1, DIP2A, DKC1, DLGAP5, DLX2, DMAC1, DNAJA1, DNAJA4, DNAJB1, DNAJB11, DNAJB12, DNAJB14, DNAJB4, DNAJB6, DNAJB9, DNAJC1, DNAJC11, DNAJC15, DNAJC3, DNAJC8, DNAJC9, DNMT1, DNPH1, DNTTIP2, DOK2, DPM2, DPT, DPY30, DRAP1, DSTN, DTHD1, DTYMK, DUSP1, DUSP11, DUSP12, DUSP14, DUSP2, DUSP21, DUSP23, DUSP5, DUT, DYNC2I2, DYNLL1, DYNLT2B, E2F1, EBNA1BP2, EBP, ECH1, ECHS1, ECI1, ECT2, EEF1A1, EEF1B2, EEF1D, EEF1E1, EEF2, EFHD2, EGR1, EID1, EIF1, EIF1AX, EIF2AK1, EIF2S1, EIF2S2, EIF2S3, EIF3A, EIF3B, EIF3D, EIF3E, EIF3F, EIF3G, EIF3H, EIF3I, EIF3J, EIF3K, EIF3L, EIF4A1, EIF4A2, EIF4A3, EIF4B, EIF4EBP2, EIF4H, EIF5, EIF5A, EIF6, ELAVL1, ELF1, ELL2, ELOB, ELOC, ELP5, ELP6, EMD, EML4, EMP3, ENC1, ENO1, ENSA, ENY2, EPRS1, ERBIN, ERC2, ERCC1, ERH, ERICH1, ERN1, ETFA, ETFB, ETHE1, EVI2A, EVL, EWSR1, EXOSC3, EXOSC8, EZH2, EZR, F2R, FABP4, FABP5, FAM107B, FAM111A, FAM133B, FAM177A1, FAM53C, FANCA, FANCI, FAU, FBL, FBLN1, FBLN2, FBXO5, FBXW5, FCER1G, FCGR3A, FCGRT, FCMR, FCRL6, FDFT1, FDPS, FDX1, FEN1, FERMT3, FGFBP2, FGFR1OP2, FGL2, FH, FIBP, FKBP1A, FKBP2, FKBP3, FKBP4, FKBP5, FLNA, FLOT1, FMNL1, FN1, FNBP4, FOS, FOSB, FOSL2, FOXO1, FOXP1, FRG1, FRYL, FTH1, FTL, FUNDC2, FUS, FXYD5, FYB1, G3BP2, G6PD, GABARAPL1, GADD45A, GADD45B, GADD45GIP1, GANAB, GAPDH, GATAD2A, GCC2, GCHFR, GCLM, GDI2, GET3, GFUS, GGCT, GGH, GHITM, GIMAP1, GIMAP4, GIMAP7, GINS2, GK5, GLIPR1, GLIPR2, GLRX, GLRX3, GLRX5, GLUL, GMFG, GMNN, GMPS, GNAI2, GNAI3, GNAS, GNB2, GNG2, GNG5, GNLY, GNPTAB, GOLGA4, GPAA1, GPATCH8, GPBP1, GPN3, GPR171, GPR183, GPR65, GPX3, GPX4, GRHPR, GRK2, GSN, GSTO1, GSTP1, GTF2A2, GTF2B, GTF3A, GTF3C1, GTF3C6, GTSE1, GUK1, GUSB, GYPC, GZMA, GZMB, GZMH, GZMK, GZMM, H1-10, H1-2, H1-3, H1-4, H1-5, H2AC20, H2AJ, H2AX, H2AZ1, H2AZ2, H3-3A, H3-3B, H4C3, HACD3, HADH, HADHA, HAPSTR1, HAT1, HAUS1, HAVCR2, HAX1, HCFC1R1, HCLS1, HCST, HDAC1, HDAC2, HDDC2, HDGF, HELLS, HELZ, HERPUD1, HIGD1A, HIGD2A, HIKESHI, HINT1, HINT2, HIPK1, HIPK2, HIRIP3, HLA-A, HLA-B, HLA-C, HLA-DMA, HLA-DPA1, HLA-DPB1, HLA-DQA1, HLA-DQB1, HLA-DRA, HLA-DRB1, HLA-E, HLA-F, HLTF, HMGA1, HMGB1, HMGB2, HMGB3, HMGN1, HMGN2, HMGN3, HMMR, HNRNPA1, HNRNPA2B1, HNRNPA3, HNRNPAB, HNRNPC, HNRNPD, HNRNPF, HNRNPH1, HNRNPK, HNRNPM, HNRNPR, HNRNPU, HNRNPUL1, HOPX, HP1BP3, HPF1, HPGD, HPRT1, HRAS, HSBP1, HSD17B10, HSH2D, HSP90AA1, HSP90AB1, HSP90B1, HSPA1A, HSPA1B, HSPA4, HSPA5, HSPA6, HSPA8, HSPA9, HSPB1, HSPD1, HSPE1, HSPH1, HTATSF1, IAH1, ICAM2, ICAM3, ID2, IDH2, IDI1, IDS, IER2, IER3IP1, IER5, IER5L, IFI16, IFI27L1, IFI27L2, IFITM1, IFITM2, IFITM3, IFNG, IFNGR1, IFRD1, IFT25, IGBP1, IGF2R, IGFBP4, IGFBP5, IGFBP6, IGFBP7, IK, IKBIP, IKZF1, IKZF3, IL18R1, IL2RB, IL2RG, IL32, IL6ST, IL7R, ILF2, ILF3, ILK, ILKAP, IMMP1L, IMMT, IMP3, IMPDH2, INPP4A, INPP4B, INPP5D, INTS6, IQGAP1, IQGAP2, IRAK1, IRF1, IRF2, IRF2BPL, IRF3, IRF4, IRF8, ISG15, ISG20, ISG20L2, ITGA4, ITGAE, ITGAL, ITGAM, ITGB1, ITGB1BP1, ITGB2, ITGB3BP, ITGB7, ITK, ITM2A, ITM2B, ITM2C, ITPA, IVNS1ABP, JAK1, JMJD6, JMY, JOSD1, JOSD2, JPT1, JTB, JUN, JUNB, JUND, KDELR2, KDM6B, KGD4, KHDRBS1, KHSRP, KIF11, KIF15, KIF20B, KIF22, KIF23, KIFC1, KLF13, KLF2, KLF3, KLF6, KLF9, KLRB1, KLRC1, KLRC2, KLRD1, KLRF1, KLRG1, KMT2A, KMT2C, KNL1, KNTC1, KPNA2, KPNB1, KRT10, KXD1, LAG3, LAGE3, LAIR2, LAMTOR1, LAMTOR2, LAMTOR5, LAP3, LAPTM4A, LARP7, LASP1, LAT2, LBR, LCP1, LDHA, LDHB, LDLRAP1, LEF1, LEPROTL1, LGALS1, LGALS12, LGALS3, LIG1, LIMD2, LITAF, LMAN1, LMAN2, LMF2, LMNA, LMNB1, LMO4, LMTK3, LNPEP, LPCAT1, LPGAT1, LPIN1, LRIF1, LRPAP1, LRR1, LRRC59, LRRFIP1, LSM1, LSM2, LSM3, LSM4, LSM5, LSM6, LSM7, LSP1, LTB, LTBP4, LUC7L3, LUM, LY6E, LYAR, LYN, LYRM2, LYST, MACF1, MACROH2A1, MAD2L1, MAD2L2, MAF, MAF1, MAFF, MAGOH, MAGOHB, MAL, MAML2, MANF, MAP2K2, MAP3K8, MAPK1, MAPK11, MAPK12, MAPRE1, MAPRE2, MARCKSL1, MAT2A, MAT2B, MATK, MAZ, MBNL1, MBP, MCL1, MCM2, MCM3, MCM4, MCM5, MCM6, MCM7, MCRIP1, MCTP2, MCTS1, MCUB, MCUR1, MDH1, MDH2, MDM4, MEA1, MED10, MED30, METRNL, METTL23, METTL26, MFAP4, MGAT4A, MGP, MGST1, MICOS10, MICOS13, MIDN, MIEN1, MIF, MIS18A, MIS18BP1, MKI67, MLEC, MLLT6, MMP2, MND1, MOB1A, MORC3, MORF4L2, MPC1, MPC2, MPEG1, MPG, MPHOSPH8, MPHOSPH9, MPST, MRPL1, MRPL11, MRPL12, MRPL13, MRPL14, MRPL15, MRPL16, MRPL17, MRPL18, MRPL20, MRPL22, MRPL23, MRPL27, MRPL28, MRPL34, MRPL36, MRPL37, MRPL40, MRPL41, MRPL47, MRPL51, MRPL52, MRPL54, MRPL55, MRPL57, MRPL9, MRPS11, MRPS12, MRPS15, MRPS16, MRPS18C, MRPS21, MRPS26, MRPS34, MRPS6, MRTO4, MSH2, MSH6, MSN, MT-ATP6, MT-ATP8, MT-CO1, MT-CO2, MT-CO3, MT-CYB, MT-ND1, MT-ND2, MT-ND3, MT-ND4, MT-ND4L, MT-ND5, MT1E, MT1F, MT1G, MT1X, MT2A, MTCH1, MTCH2, MTHFD1, MTHFD2, MTPN, MTX1, MVD, MXD1, MXD3, MXD4, MYADM, MYBL1, MYBL2, MYDGF, MYL12A, MYL12B, MYL6, MYO1F, MYO1G, MYOM2, MZT1, MZT2A, MZT2B, N4BP2L2, NAA10, NAA20, NAA38, NAA50, NABP1, NABP2, NACA, NAP1L1, NASP, NCAM1, NCAPD2, NCAPD3, NCAPG, NCAPG2, NCAPH2, NCKAP1L, NCOR2, NCR1, NCR3, NDC80, NDFIP1, NDUFA1, NDUFA11, NDUFA12, NDUFA13, NDUFA2, NDUFA6, NDUFA7, NDUFA9, NDUFAB1, NDUFAF3, NDUFAF8, NDUFB1, NDUFB10, NDUFB11, NDUFB2, NDUFB3, NDUFB4, NDUFB6, NDUFB7, NDUFB8, NDUFB9, NDUFC2, NDUFS2, NDUFS3, NDUFS6, NDUFS7, NDUFS8, NDUFV1, NDUFV2, NEDD8, NEDD9, NELFCD, NELFE, NENF, NEU1, NFATC2, NFATC2IP, NFATC3, NFE2L2, NFIL3, NFKB1, NFKBIA, NFKBID, NFKBIZ, NGFR, NHERF1, NHP2, NIBAN1, NIT2, NKG7, NKTR, NME1, NME3, NONO, NOP10, NOP53, NOP56, NOSIP, NPM1, NR3C1, NR4A1, NR4A2, NR4A3, NRBF2, NRM, NSA2, NSD2, NSMCE3, NSUN6, NT5C, NT5C2, NTAN1, NUB1, NUCB1, NUCB2, NUCKS1, NUCLEOLIN, NUDC, NUDCD2, NUDT1, NUDT21, NUF2, NUP210, NUP62, NUPR1, NUSAP1, NUTF2, NXT1, OAZ1, ODC1, ODF2L, OFD1, OGA, OGT, OLA1, ORAI1, ORC6, OSER1, OSGEP, OSTC, OSTF1, OTULIN, OTULINL, OXNAD1, P2RY8, P4HB, PA2G4, PABPC1, PAFAH1B3, PAG1, PAICS, PAIP2, PAQR4, PARK7, PARP1, PARP14, PARP8, PAXX, PBDC1, PBRM1, PBXIP1, PCBP1, PCBP2, PCLAF, PCMT1, PCMTD1, PCNA, PCNT, PCNX1, PCSK7, PDAP1, PDCD10, PDCD4, PDCD5, PDCD6, PDCL3, PDE3B, PDE4B, PDE4D, PDE7A, PDGFD, PDIA3, PDIA6, PDZD11, PER1, PFDN2, PFDN5, PFKFB3, PFN1, PGAM1, PGK1, PGLS, PGP, PHACTR4, PHB1, PHB2, PHF19, PHF20, PHF20L1, PHF3, PHF5A, PHIP, PHLDA1, PHPT1, PIK3IP1, PIK3R1, PIM3, PIN1, PIP4K2A, PITPNA, PITPNC1, PKM, PKMYT1, PKN1, PLAAT3, PLAAT4, PLAC8, PLAC9, PLEK, PLEK2, PLEKHA2, PLEKHJ1, PLGRKT, PLIN2, PLP2, PLTP, PMAIP1, PMF1, PMM1, PMVK, PNISR, PNKD, PNN, PNRC2, POLD2, POLE3, POLE4, POLR1F, POLR2E, POLR2G, POLR2H, POLR2I, POLR2J, POLR2K, POLR2L, POLR3GL, POLR3K, POMP, POP4, POP7, PPA1, PPDPF, PPIA, PPIB, PPIH, PPM1G, PPP1CA, PPP1CB, PPP1R10, PPP1R14B, PPP1R15A, PPP1R18, PPP1R2, PPP1R7, PPP2R5A, PPP2R5C, PPP4C, PPP6R1, PRC1, PRDM1, PRDX1, PRDX2, PRDX3, PRDX4, PRDX5, PRDX6, PRELID1, PREX1, PRF1, PRG3, PRIM2, PRKACB, PRKAR1A, PRKCA, PRKCB, PRKCH, PRKDC, PRMT1, PRMT2, PRMT9, PRP4K, PRPF38B, PRPS1, PRPSAP1, PRR13, PRR5, PRSS23, PSAP, PSIP1, PSMA1, PSMA2, PSMA3, PSMA4, PSMA5, PSMA7, PSMB1, PSMB10, PSMB11, PSMB2, PSMB3, PSMB4, PSMB6, PSMB7, PSMB8, PSMB9, PSMC1, PSMC3, PSMC4, PSMC5, PSMD1, PSMD11, PSMD13, PSMD14, PSMD2, PSMD3, PSMD4, PSMD7, PSMD8, PSMD9, PSME1, PSME2, PSMG1, PSMG2, PSTPIP1, PTBP1, PTGDR, PTGDR2, PTGDS, PTGER2, PTGER4, PTGES3, PTMA, PTMS, PTN, PTP4A1, PTP4A2, PTPN12, PTPN18, PTPN22, PTPN4, PTPN6, PTPN7, PTPRA, PTPRC, PTPRE, PTRHD1, PTTG1, PUF60, PURA, PWP1, PXMP2, PXN, PYCARD, PYHIN1, PYURF, RAB11FIP1, RAB14, RAB21, RAB27A, RAB29, RAB2A, RAB5C, RAB5IF, RAB7A, RAB8A, RAB8B, RAB9A, RABAC1, RABEP1, RABL6, RAC1, RAC2, RACGAP1, RACK1, RAD21, RAD23A, RAD51AP1, RAD51C, RALA, RALGAPA1, RALY, RAN, RANBP1, RANBP2, RANGAP1, RAP1B, RAP1GDS1, RAP2A, RAP2B, RAPGEF1, RASA2, RASA3, RASAL3, RASGEF1B, RASGRP2, RASSF1, RASSF5, RBBP4, RBBP7, RBBP8, RBCK1, RBL1, RBL2, RBM17, RBM3, RBM38, RBM42, RBM8A, RBPJ, RBX1, RCAN3, RCC2, RCN2, RDX, RECQL, REL, RER1, RESF1, RFC1, RFC2, RFC3, RFC4, RGCC, RGS1, RGS10, RGS11, RGS19, RGS2, RGS21, RHEB, RHOA, RHOC, RHOG, RHOH, RIOK3, RIPOR2, RNASEH2B, RNASEH2C, RNASET2, RNF115, RNF125, RNF149, RNF166, RNF167, RNF168, RNF181, RNF19A, RNF213, RNF44, RNF7, RNH1, RNPS1, RO60, ROCK1, ROMO1, RORA, RPA1, RPA2, RPA3, RPAP2, RPL10, RPL10A, RPL11, RPL12, RPL13, RPL13A, RPL14, RPL15, RPL17, RPL18, RPL18A, RPL19, RPL21, RPL22, RPL22L1, RPL23, RPL23A, RPL24, RPL26, RPL26L1, RPL27, RPL27A, RPL28, RPL29, RPL3, RPL30, RPL31, RPL32, RPL34, RPL35, RPL35A, RPL36, RPL36A, RPL37, RPL37A, RPL38, RPL39, RPL39L, RPL4, RPL41, RPL5, RPL6, RPL7, RPL7A, RPL8, RPL9, RPLP0, RPLP1, RPLP2, RPN2, RPP30, RPS10, RPS11, RPS12, RPS13, RPS14, RPS15, RPS15A, RPS16, RPS17, RPS18, RPS19, RPS19BP1, RPS2, RPS20, RPS21, RPS23, RPS24, RPS25, RPS26, RPS27, RPS27A, RPS27L, RPS28, RPS29, RPS3, RPS3A, RPS4X, RPS4Y1, RPS5, RPS6, RPS7, RPS8, RPS9, RPSA, RPSA2, RRBP1, RRM1, RRM2, RRP36, RRP7A, RSBN1L, RSL1D1, RSL24D1, RTCB, RTF2, RTN3, RTN4, RTRAF, RUNX3, RUVBL1, RWDD1, RWDD4, S100A10, S100A11, S100A4, S100A6, S100A9, S1PR4, S1PR5, SAC3D1, SAE1, SAMD1, SAMD3, SAMD9, SAMD9L, SAMHD1, SAMSN1, SAP18, SAR1A, SARAF, SAT1, SATB1, SBDS, SC5D, SCAF11, SCAMP2, SCAND1, SCCPDH, SCP2, SDCBP, SDF2, SDF2L1, SDF4, SDHD, SEC11A, SEC11C, SEC14L1, SEC61B, SEC61G, SELENOH, SELENOK, SELENOM, SELENOP, SELENOS, SELENOT, SELENOW, SELL, SELPLG, SEM1, SEMA4D, SEPHS1, SERBP1, SERF2, SERINC5, SERP1, SERPINB1, SERPINB11, SERPINB12, SERPINB6, SERPINB9, SERPINF1, SERPING1, SERTAD1, SESN3, SET, SETX, SF1, SF3A2, SF3B2, SF3B5, SF3B6, SFT2D1, SGO1, SGO2, SH2D1A, SH2D2A, SH3BGRL3, SH3BP1, SH3BP5, SH3GLB1, SH3GLB2, SH3KBP1, SH3YL1, SIGIRR, SIPA1, SIRAL2, SIRT2, SIRT7, SIVA1, SKA2, SKAP2, SKIL, SLA, SLBP, SLC15A4, SLC16A3, SLC1A5, SLC20A1, SLC25A11, SLC25A3, SLC25A39, SLC25A5, SLC25A51, SLC25A52, SLC25A6, SLC2A3, SLC2A4RG, SLC30A1, SLC5A3, SLFN13, SLFN5, SLIRP, SLU7, SMAP2, SMARCA2, SMARCB1, SMC1A, SMC2, SMC3, SMC4, SMCHD1, SMDT1, SMIM12, SMIM19, SMS, SNF8, SNRK, SNRNP25, SNRNP40, SNRNP70, SNRPA, SNRPA1, SNRPB, SNRPB2, SNRPC, SNRPD1, SNRPD2, SNRPD3, SNRPE, SNRPF, SNRPG, SNU13, SNX10, SNX3, SNX5, SOCS1, SOCS3, SOD1, SON, SORL1, SPAG7, SPARCL1, SPC25, SPCS2, SPCS3, SPN, SPOCK2, SPON2, SPPL2A, SPRY1, SPTY2D1, SQOR, SQSTM1, SRA1, SRGN, SRI, SRM, SRP14, SRP19, SRP72, SRP9, SRPK1, SRPK2, SRRM1, SRRM2, SRSF10, SRSF11, SRSF2, SRSF3, SRSF5, SRSF7, SRSF9, SSBP1, SSBP3, SSBP4, SSH2, SSNA1, SSPN, SSRP1, ST13, STAG2, STARD3NL, STAT3, STAT4, STIP1, STK10, STK17A, STK26, STK38, STK4, STMN1, STMP1, STOML2, STRAP, STX11, STX8, SUB1, SUCLG1, SUGP2, SUMO1, SUMO2, SUMO3, SUN2, SUPT16H, SUPT4H1, SUZ12, SVBP, SVIP, SYAP1, SYF2, SYNE1, SYNE2, SYNGR1, SYNRG, SYTL1, SYTL3, TACC3, TADA3, TAF10, TAF15, TAF1B, TAF1D, TAF7, TAGAP, TAGLN2, TALDO1, TAMALIN, TAOK3, TAP1, TAPBP, TBCB, TBX21, TC2N, TCEA1, TCF19, TCF25, TCF7, TCIRG1, TCP1, TCP11, TDG, TEDC1, TENT5C, TERF1, TERF2IP, TES, TESC, TEX264, TEX30, TFAM, TFDP1, TFDP2, TFRC, TGFB1, TGFBR2, TGFBR3, TGIF1, TGOLN2, THEM4, THEMIS, THOC6, THOC7, THRAP3, TIGIT, TIMCC, TIMM10, TIMM13, TIMM8B, TIMP1, TIMP2, TIMP3, TIPARP, TIPRL, TK1, TKT, TLE5, TLK1, TLN1, TMBIM4, TMBIM6, TMCO1, TMED3, TMED9, TMEM106C, TMEM109, TMEM123, TMEM126A, TMEM126B, TMEM141, TMEM160, TMEM163, TMEM179B, TMEM18, TMEM208, TMEM238, TMEM243, TMEM258, TMEM50A, TMEM9B, TMIGD2, TMPO, TMSB10, TMSB4X, TMX1, TNF, TNFAIP3, TNFRSF18, TNFRSF1B, TNFSF14, TNFSF8, TOB1, TOMM20, TOMM22, TOMM40, TOMM5, TOMM7, TOP1, TOP2A, TOPBP1, TPGS2, TPI1, TPM3, TPM4, TPR, TPRKB, TPST2, TPT1, TPX2, TRA2A, TRA2B, TRABD2A, TRAF3IP3, TRAPPC1, TRAPPC10, TRAPPC11, TRAPPC12, TRAPPC2B, TRAPPC2L, TRAT1, TRIAP1, TRIM28, TRIR, TRNAU1AP, TROAP, TSC22D2, TSC22D3, TSEN54, TSHZ2, TSPAN14, TSPAN32, TSPYL2, TTC38, TTC39C, TTF2, TUBA1A, TUBA1B, TUBA1C, TUBA4A, TUBB, TUBB4B, TUFM, TUT4, TWF2, TXK, TXN, TXN2, TXNDC12, TXNDC17, TXNIP, TXNL4A, TYMS, TYROBP, UBA2, UBA52, UBALD2, UBB, UBC, UBE2A, UBE2C, UBE2D3, UBE2E3, UBE2F, UBE2I, UBE2K, UBE2L3, UBE2L6, UBE2M, UBE2N, UBE2S, UBE2T, UBE2V2, UBL5, UBN1, UBXN4, UCHL5, UCP2, UFD1, UGP2, UHMK1, UHRF1, UNC50, UPF2, UPP1, UQCC2, UQCC3, UQCR10, UQCR11, UQCRB, UQCRC1, UQCRFS1, UQCRH, UQCRQ, USB1, USP1, USP14, USP15, USP16, USP34, USP36, UTP11, UTRN, UXT, VAMP2, VAMP8, VASP, VAV3, VBP1, VCL, VCP, VDAC1, VDAC2, VDAC3, VIM, VMA21, VPS25, VPS26C, VPS29, VPS37B, VPS4B, VRK1, WAS, WDR1, WDR11, WDR12, WDR13, WDR54, WDR76, WDR83OS, XBP1, XCL1, XCL2, XPO1, XRCC5, XRCC6, XRN2, YBX1, YEATS4, YME1L1, YPEL3, YPEL5, YWHAB, YWHAE, YWHAH, YWHAQ, YWHAZ, YY1, ZAP70, ZBTB1, ZBTB11, ZBTB16, ZBTB38, ZBTB7A, ZC3H12A, ZC3H15, ZC3HAV1, ZCRB1, ZDHHC12, ZEB2, ZFAND2A, ZFAND2B, ZFAND5, ZFP36, ZFP36L1, ZFP36L2, ZNF207, ZNF276, ZNF292, ZNF331, ZNF644, ZNF706, ZNF800, ZNF831, ZNHIT1, ZNRD2, ZRANB2, ZWINT, ZYX
